Source: Rummagene, which extracts columns of genes from supplementary tables. Genes are given as human symbols even where the study used another organism, and not in the table's order.

Genes (159): ABCA1, ACHE, ADH1C, ADIPOR1, ADRA1A, ADRA1B, ADRA1D, ADRA2A, ADRA2B, ADRA2C, ADRB1, ADRB2, AHR, AKR1C1, AKR1C3, ALDH2, ALOX5, APP, AR, BACE2, BBC3, C1RL, CA2, CACNA1S, CALM1, CASP3, CASP7, CASP8, CASP9, CAT, CAV1, CCL2, CCNA2, CD40LG, CD44, CETP, CLDN4, CRP, CTNNB1, CTSD, CXCL10, CXCL11, CXCL2, DCAF5, DECR1, DIO1, DRD1, DUOX2, ECE1, EGFR, EIF6, ESR2, ESRRB, F2, F2RL1, F3, F7, FASN, FN1, FOSL1, GABRA1, GABRA2, GABRA3, GABRA5, GABRA6, GJA1, GLB1, GRM2, GSK3B, GSTM1, GSTM2, H6PD, HAS2, HIF1A, HK2, HMGCR, HMOX1, HPSE, HSBP1, HSP90B1, HTR2A, HTR2C, HTR3A, ICAM1, IER3IP1, IFNG, IGFBP3, IKBKB, IL10, IL1A, IL1B, IL2, IL4, IL6, INSR, IRF1, KCNH2, KCNK10, KCNK2, LACTB, LDLR, LOC107987423, LOC124907791, LOC124908130, MAP2, MAPK1, MAPK10, MAPK14, MAPK3, MAPK8, MET, MMP9, MPO, NCOA1, NCOA2, NOS2, NOS3, NOX1, NOX3, NPEPPS, NQO1, NR1I2, NR1I3, ODC1, OLR1, PARP1, PCNA, PECAM1, PGR, PKIA, PLA2G4B, PLAT, PPARA, PPARD, PPARG, PTGES, PTGES2, RUNX2, SELE, SELP, SLC2A4, SOAT1, SOAT2, SPP1, SREBF1, STAT3, SYNGAP1, TGFB1, THBD, TNF, TNFRSF1A, TNFRSF1B, TOP1MT, TOP2B, TRPV1, TYR, UCP2, UGT1A4, VEGFA
Column: PDIA-41-52484-s1.xlsx-active_molecules_and_targets-Unnamed_11

Genes (858): ABCB1, ABCB7, ABL1, ACE, ACHE, ACKR5, ACP1, ACTC1, ACTG2, ADA, ADA2, ADAM10, ADAM12, ADAM17, ADAMTS10, ADAMTS13, ADAR, ADCY10, ADH1C, ADIPOQ, ADM, ADRA1A, ADRB2, AFP, AGO2, AKR1B1, AKT1, ALAD, ALB, ALDH2, ALDH3A1, ALPP, ANOS1, AOC1, APC, APOE, APOH, APP, AR, ARAF, ARHGAP31, ARID1A, ARID3B, ARRDC1, ARRDC2, ARRDC4, ARVCF, ATG16L1, ATM, ATN1, ATP12A, ATP2A2, ATP2A3, ATP2C1, ATP4A, ATRIP, ATXN10, AXIN1, B2M, B3GAT1, B3GNT2, B3GNT4, BACE1, BAP1, BAX, BAZ2A, BBS12, BCL10, BCL2, BCL2L11, BCL6, BECN1, BGLAP, BID, BLK, BLM, BMP6, BRAF, BRCA1, BRCA2, BTK, BTNL2, C3, CACNA1A, CADM1, CAGE1, CALCA, CALR, CAMP, CARD11, CARD9, CASP1, CASP3, CASP8, CASP9, CAT, CAVIN1, CBL, CCKBR, CCL1, CCL11, CCL19, CCL2, CCL20, CCL21, CCL3, CCL4, CCL4L1, CCL5, CCL7, CCN2, CCNA2, CCND1, CCR3, CCR5, CCR6, CCR7, CCR9, CCT7, CD19, CD24, CD247, CD27, CD274, CD28, CD34, CD36, CD38, CD4, CD40, CD40LG, CD44, CD55, CD69, CD70, CD79A, CD80, CD83, CD86, CD8A, CDH1, CDH3, CDK1, CDK2, CDK4, CDKN1A, CDKN2A, CDKN3, CDX2, CEACAM3, CEACAM5, CEACAM6, CEP120, CEP164, CEP43, CFAP47, CFL1, CFP, CFTR, CHD7, CHGA, CHI3L1, CHRM3, CLEC16A, CLPP, CLPX, CLU, COG2, COL17A1, COL18A1, COL1A1, COL7A1, COMT, CP, CR2, CREB1, CRH, CRLF2, CRP, CRYAA, CSF2, CSN1S1, CSNK2A1, CST3, CSTA, CTBP1, CTLA4, CTNNB1, CTNND1, CXCL1, CXCL10, CXCL2, CXCL8, CYBA, CYBB, CYBC1, CYFIP1, CYLD, CYP1A1, CYP1A2, CYP1B1, CYP2A6, CYP2B6, CYP2C19, CYP2C9, CYP2D6, CYP2E1, CYP3A4, CYP3A5, CYP3A7, DBN1, DCLRE1C, DDB1, DDX3X, DDX41, DDX6, DEFA5, DEFA6, DEFB103B, DEFB4A, DES, DHFR, DHX35, DIS3, DKC1, DLG5, DNAH11, DNAJA3, DNASE1, DOCK6, DOCK8, DPYD, DPYSL5, DRD1, DRD2, DRD4, DSC1, DSC3, DSG1, DSG3, DSG4, DSP, DST, DUSP19, DVL3, DYNC1H1, DYNC2I1, ECE1, ECM1, EDN1, EDNRB, EFNB2, EFTUD2, EGF, EGFR, EIF2AK2, EIF3I, EIF3M, ELANE, ELN, EMC1, EMSY, ENG, ENO2, ENTPD8, EOGT, EP300, EPCAM, EPHA2, EPHX1, EPO, EPPIN, ERBB2, ERBB3, ERCC2, ERCC3, ERCC6, ESR1, ESR2, ETF1, EWSR1, EXOC1, F13A1, F2, F3, F5, FADD, FAH, FAS, FASLG, FBL, FBN1, FCGR2A, FCGR2B, FCGR3A, FCN2, FERMT1, FGF10, FGF2, FGF7, FGFR1, FGFR2, FGFR3, FHIT, FKRP, FKTN, FLG, FLI1, FLII, FLNA, FLT3, FMNL2, FMR1, FN1, FOXJ1, FOXN1, FOXP3, FRAS1, FUS, FUT2, FUT5, GAA, GAST, GATA1, GATA3, GCG, GGT1, GJA1, GLI1, GLI3, GNAS, GP1BB, GP5, GP6, GPC3, GPT, GRB2, GRP, GRPR, GSTM1, GXYLT1, GXYLT2, GYPC, GZMB, H2AC18, H2AX, HAVCR1, HAVCR2, HDAC1, HDAC6, HDAC8, HDC, HELLS, HIF1A, HIRA, HLA-A, HLA-B, HLA-C, HLA-DPA1, HLA-DPB1, HLA-DQB1, HLA-DRB1, HLA-G, HLCS, HMBS, HMOX1, HP, HPRT1, HRAS, HS3ST4, HSP90AA1, HSPA2, HSPA4, HSPA9, HSPG2, HTR3A, ICAM1, ICOS, ICOSLG, IDH1, IDO1, IFI16, IFIH1, IFNA1, IFNA2, IFNAR1, IFNB1, IFNG, IGF1, IGF1R, IGF2, IGFBP3, IKBKG, IL10, IL10RA, IL12RB1, IL12RB2, IL13, IL15, IL17A, IL17F, IL17RA, IL18, IL18BP, IL18R1, IL18RAP, IL1A, IL1B, IL1R1, IL1RAPL1, IL1RN, IL2, IL21, IL21R, IL22, IL23A, IL23R, IL26, IL2RA, IL2RB, IL3, IL4, IL5, IL6, IL6R, IL6ST, IL7, INPP5D, INS, IRAK3, IRF1, IRF2, IRF3, IRF4, IRF8, IRGM, ITGA3, ITGA4, ITGA6, ITGAM, ITGAX, ITGB4, ITSN1, IVL, JAK1, JAK2, JMJD1C, JUP, KCNJ11, KDM1A, KDM4C, KIAA1217, KIF3A, KIT, KITLG, KLK3, KMT2A, KPNA2, KRAS, KRT1, KRT13, KRT14, KRT15, KRT17, KRT18, KRT19, KRT20, KRT4, KRT5, KRT7, KRT8, L1CAM, LACC1, LACTB, LAP3, LCK, LEP, LFNG, LGALS3, LGMN, LIG4, LMLN, LMNA, LMNB1, LMO7, LONP1, LONP2, LORICRIN, LOX, LPP, LRP5, LRP6, LRRC37A2, LRRC56, LRRK2, LTB4R, LTF, LUZP1, MADCAM1, MAP2K1, MAP2K2, MAPK1, MAPT, MATN1, MAVS, MBL2, MC1R, MCM2, MCM7, MDC1, MDM2, MECP2, MED12, MEFV, MEN1, MET, MFNG, MICB, MITF, MKI67, MLANA, MME, MMP1, MMP2, MMP3, MMP7, MMP9, MPDU1, MPO, MS4A1, MSH2, MSH5, MSH6, MSN, MT-CYB, MUC1, MUC2, MUC5AC, MVK, MYC, MYD88, MYH11, MYH14, MYO1B, MYO1C, MYO5B, NAA10, NAA15, NCAM1, NCSTN, NECTIN2, NEDD4, NEDD9, NEFL, NEK9, NEU1, NF1, NFKB1, NFKBIA, NGF, NIN, NKX2-3, NLRP3, NOD1, NOD2, NOP56, NOS1, NOS2, NOTCH1, NOTCH2, NPM1, NPNT, NPY, NRAS, NRTN, NSUN2, NSUN5, NTRK1, NTS, OAS1, OPRL1, OSM, OXA1L, OXTR, PAGR1, PAH, PALS1, PCBP2, PDE4A, PDGFA, PDGFB, PDGFRA, PDGFRB, PDPN, PECAM1, PEPD, PGF, PGR, PHF2, PI3, PIGA, PIGG, PIK3CA, PIP, PKHD1, PKP1, PLAT, PLCG1, PLK1, PLP1, PML, POFUT1, POFUT2, POGLUT1, POLE, POLH, POMC, PORCN, POU2AF1, POU5F1, PPOX, PPP1R18, PRDM1, PRF1, PRKCQ, PRKN, PRL, PRODH, PRPF8, PRTN3, PSAP, PSEN1, PSENEN, PSMA5, PSMB9, PTCH1, PTEN, PTGS2, PTH, PTPN11, PTPN2, PTPN22, PTPRF, PVALB, PXDN, PYY, RAC2, RACK1, RAD18, RAD50, RAF1, RAG1, RAG2, RARA, RARB, RASSF1, RCAN3, RECQL4, REN, RET, RFNG, RIGI, RIPK1, RIPK2, RITA1, RNASE2, RNF168, RPA1, RPL38, RPS27A, RRAS2, RREB1, RTN4R, RUNX1, RUNX2, S100A1, S100A12, S100A7, S100A8, S100A9, S100B, SBDS, SCN10A, SCN11A, SCN3A, SCN4A, SCN9A, SDC1, SDHA, SDHB, SDHC, SDHD, SEC24C, SELL, SEMA3A, SERPINA1, SERPINA3, SERPINB5, SERPINC1, SERPINE1, SH2D1A, SHH, SHOC2, SHROOM3, SKIC2, SKIC3, SLAMF1, SLAMF6, SLC17A5, SLC22A4, SLC22A5, SLC25A24, SLC30A2, SLC39A7, SLC6A3, SLC6A4, SLPI, SMARCA2, SMARCA4, SMARCB1, SMC1A, SMN1, SMN2, SNAP29, SNRPB, SOD1, SOS1, SOX10, SP140, SPECC1L, SPRR1B, SPRR2D, SPRR3, SPRY1, SPTAN1, SPTB, SREBF1, SRPK1, SST, STAT1, STAT2, STAT3, STAT4, STK26, STX3, SYK, SYP, TAC1, TACR1, TACR3, TAGAP, TAP1, TAP2, TASOR2, TBCK, TBK1, TBP, TBX1, TBX21, TERT, TF, TFF1, TGFA, TGFB1, TGFB2, TGIF1, TGM2, TH, THBS1, THOC6, THPO, TIA1, TJP1, TJP2, TKT, TLR2, TLR3, TLR4, TLR5, TLR7, TLR8, TLR9, TMC6, TMC8, TNF, TNFAIP3, TNFRSF13B, TNFRSF13C, TNFRSF17, TNFRSF1A, TNFRSF1B, TNFRSF4, TNFRSF8, TNFSF12, TNFSF13, TNFSF13B, TNFSF15, TNFSF4, TP53, TP63, TP73, TPMT, TRAF6, TRMT2A, TRPA1, TRPC1, TRPC4, TRPM3, TRPM8, TRPV1, TRPV4, TTR, TUBG1, TXN, TXNL4A, TYK2, TYR, U2AF1, UBA6, UBC, UBE2N, UBE3A, UBE4A, UBL7, UBR4, UBR5, UCHL1, UCK2, UCN, UFD1, UIMC1, USP15, USP9X, VANGL1, VCL, VCP, VEGFA, VIM, VIP, WBP11, WDR17, WLS, WNT10A, WNT3, WNT3A, WNT5A, WNT7A, WNT9B, WT1, XIAP, XPO1, XRCC2, XRCC5, XRCC6, XXYLT1, ZAP70, ZNF563, ZNF582
Column: PDIA-41-52484-s2.xlsx-pruritus_ani-related_genes-Supplementary_Table_S2_Pruritus_ani-related_genes

Genes (243): ABCA1, ACHE, ADH1C, ADIPOR1, ADRA1A, ADRA1B, ADRA1D, ADRA2A, ADRA2B, ADRA2C, ADRB1, ADRB2, AHR, AKR1C1, AKR1C3, AKT1, ALB, ALDH2, ALOX5, APC, APP, AR, ATM, BACE2, BBC3, BRAF, BRCA1, BRCA2, C1RL, CA2, CACNA1S, CAGE1, CALCA, CALM1, CASP3, CASP7, CASP8, CASP9, CAT, CAV1, CBL, CCL2, CCNA2, CD274, CD4, CD40LG, CD44, CD8A, CDH1, CDKN2A, CDX2, CEACAM5, CETP, CHD7, CLDN4, COL17A1, COL7A1, CR2, CRP, CTLA4, CTNNB1, CTNND1, CTSD, CXCL10, CXCL11, CXCL2, CXCL8, DCAF5, DECR1, DEFB4A, DIO1, DKC1, DRD1, DUOX2, DYNC2I1, ECE1, EGF, EGFR, EIF6, ESR2, ESRRB, F2, F2RL1, F3, F7, FASN, FGFR2, FLG, FN1, FOSL1, FOXP3, FRAS1, GABRA1, GABRA2, GABRA3, GABRA5, GABRA6, GJA1, GLB1, GLI1, GLI3, GRM2, GRP, GSK3B, GSTM1, GSTM2, H6PD, HAS2, HIF1A, HK2, HLA-DRB1, HMGCR, HMOX1, HPSE, HRAS, HSBP1, HSP90B1, HSPA9, HTR2A, HTR2C, HTR3A, ICAM1, IER3IP1, IFNG, IGFBP3, IKBKB, IL10, IL13, IL1A, IL1B, IL2, IL4, IL5, IL6, INSR, IRF1, KCNH2, KCNK10, KCNK2, KIT, KRAS, KRT13, KRT14, KRT19, KRT20, KRT5, KRT7, LACTB, LDLR, LIG4, LOC107987423, LOC124907791, LOC124908130, MAP2, MAPK1, MAPK10, MAPK14, MAPK3, MAPK8, MDM2, MED12, MET, MKI67, MLANA, MMP9, MPO, MUC5AC, MYC, NCOA1, NCOA2, NCSTN, NOD2, NOS2, NOS3, NOX1, NOX3, NPEPPS, NQO1, NR1I2, NR1I3, NRAS, ODC1, OLR1, PARP1, PCNA, PDGFRA, PECAM1, PGR, PIGG, PIK3CA, PIP, PKIA, PLA2G4B, PLAT, POFUT1, POGLUT1, PPARA, PPARD, PPARG, PRKCQ, PSENEN, PTEN, PTGES, PTGES2, RASSF1, RITA1, RUNX2, SCN10A, SCN11A, SCN9A, SELE, SELP, SHH, SLC2A4, SOAT1, SOAT2, SPECC1L, SPP1, SREBF1, STAT1, STAT3, SYNGAP1, TGFB1, THBD, TJP2, TNF, TNFAIP3, TNFRSF1A, TNFRSF1B, TOP1MT, TOP2B, TP53, TP63, TP73, TRPV1, TYR, UBE3A, UCP2, UGT1A4, USP9X, VANGL1, VEGFA, WNT3
Column: PDIA-41-52484-s3.xlsx-Table_S3-Supplementary_Table_S3_Unions_of_target_genes_and_disease-related_genes

Genes (15): AR, CRP, CTNNB1, EGFR, IFNG, IL10, IL1B, IL2, IL4, IL6, MMP9, STAT3, TGFB1, TNF, TNFRSF1A
Column: PDIA-41-52484-s4.xlsx-seed_gene-Supplementary_Table_S4_Seed_gene

Genes (50): AKT1, ALB, AR, CASP3, CASP8, CAV1, CBL, CCL2, CD274, CD4, CD40LG, CD44, CD8A, CRP, CTLA4, CTNNB1, CXCL10, CXCL2, CXCL8, EGF, EGFR, FN1, FOXP3, HIF1A, ICAM1, IFNG, IKBKB, IL10, IL13, IL1A, IL1B, IL2, IL4, IL5, IL6, MAPK14, MAPK3, MMP9, MPO, OLR1, PIK3CA, PPARG, STAT1, STAT3, TGFB1, TNF, TNFAIP3, TNFRSF1A, TNFRSF1B, VEGFA
Column: PDIA-41-52484-s5.xlsx-top_50_genes_for_affinity-Supplementary_Table_S5_Top_50_genes_ranked_by_affinity_coefficient

Paper: PMC11110214
